Paper: PMC10245336
Source: Rummagene, which extracts columns of genes from supplementary tables. Genes are given as human symbols even where the study used another organism, and not in the table's order.

Column: mmc1.xlsx-S4_External_cases-Gene
Genes (7): BRAF, PBRM1, TP53, CDKN2A, FGFR2, BAP1, KRAS

Column: mmc1.xlsx-S6_Copy_Number-Gene
Genes (19): PTEN, TP53, NOTCH2, BRCA2, CCND1, ATM, MDM2, SMAD4, CCND3, ARID1A, IDH2, PBRM1, CDKN2A, MUTYH, KRAS, ERBB2, BAP1, CCNE1, MYC

Column: mmc1.xlsx-S7_Fusions-3_Gene; mmc1.xlsx-S7_Fusions-3_gene_Ensemble_ID
Genes (9): CCAR2, MAML2, AFF4, FGFR2, AHCYL1, TACC3, TAX1BP1, BICC1, CCDC6
